Paper: PMC6204400
Source: Rummagene, which extracts columns of genes from supplementary tables. Genes are given as human symbols even where the study used another organism, and not in the table's order.

Column: Table_1.DOCX-0-Gene
Caption: TSCA data for causative variants in the remaining 40 known SRNS genes (Supplementary Table **S1**)  Click here for additional data file
Genes (40): ACTN4, ALG1, ANLN, ARHGAP24, ARHGDIA, CD2AP, CFH, COL4A3, COL4A4, COQ2, COQ6, COQ8B, CRB2, DGKE, EMP2, FAT1, INF2, ITGA3, ITGB4, KANK1, KANK2, KANK4, LAMB2, LMX1B, MEFV, MYO1E, NEIL1, NPHS1, NPHS2, NUP107, NUP205, NUP93, PDSS2, PTPRO, SMARCAL1, TRPC6, TTC21B, WDR73, WT1, XPO5

Column: Table_1.DOCX-1-Gene
Caption: TSCA data for causative variants in the remaining 40 known SRNS genes (Supplementary Table **S1**)  Click here for additional data file
Genes (12): ACTN4, ANLN, ARHGAP24, CD2AP, COL4A3, COL4A4, INF2, LMX1B, NPHS1, NPHS2, TRPC6, WT1

Column: fped-06-00307.nxml--Gene
Caption: We detected 38 distinct variants in 1**2**  Six novel variants in known SRNS genes identified by targeted sequencing of custom ampliconsWT1NPHS2ACTN4INF2TRPC6
Genes (5): ACTN4, INF2, NPHS2, TRPC6, WT1
